Paper: PMC3017614
Gene lists read by software from the paper's tables and supplementary files (Rummagene). Names were converted to human gene symbols, whatever the organism studied; row order is not kept.

Column: gkq773.nxml--Gene
Caption: and ADRP (adipose differentiation-related protein). Several representative genes of this class are listed in **Table 1**  Representative examples of PPARβ/δ target genes regulated by TGFβ-mediated repression and reversal by GW501516 (class A genes)ANGPTL4PDK4CPT1ADDEF1IT1GPR137BSP100SRGAP1IMPA2ACAA2ABCA1ADRPCAT
Genes (11): ABCA1, CAT, IMPA2, SRGAP1, CPT1A, GPR137B, PDK4, ANGPTL4, PLIN2, ACAA2, SP100
